Paper: PMC11330058
Source: Rummagene, which extracts columns of genes from supplementary tables. Genes are given as human symbols even where the study used another organism, and not in the table's order.

Column: 13024_2024_Article_747.nxml-Table_2-Gene
Genes (11): APOE, KIF13A, TNXB, MAPT, MOBP, STX6, SP1, ELOVL1, DUSP10, TRIM24, SLCO1A2

Column: 13024_2024_Article_747.nxml-Table_5-Gene
Genes (6): CYP2A13, SMCP, MAPT, PCMT1, KANSL1, IGH

Column: 13024_2024_Article_747.nxml-Table_6-Gene
Genes (8): MAP3K14, WNT3, NSF, WNT9B, MAPT, LINC02210-CRHR1, ARL17B, KANSL1

Column: 13024_2024_747_MOESM2_ESM.xlsx-Table_S3-Unnamed_11; 13024_2024_747_MOESM2_ESM.xlsx-Table_S3-Unnamed_12
Genes (69): SP7, DHTKD1, MOBP, PRR13, LDLRAD4, MR1, ZMYM4, ARHGAP32, PDGFD, KIF13A, PIK3C2A, STX6, NMT1, OSBPL6, NRG1, ZNF675, PDILT, BCAM, TOMM40, VTI1A, FMNL2, NADK2, ARHGAP27, ACOT7, SLCO1B1, LINC02210-CRHR1, ARHGAP22, SLC35F5, KIAA1549L, TBC1D1, PRKAG2, SLCO1A2, KANSL1, MAP3K14, APOE, HEATR5A, CFL2, POC1A, CRYL1, LRRC37A2, ARL17B, FAR2, EIF1AD, SEMA3A, APOC1, GCM1, FMNL1, NIPBL, ABCC4, SP1, TNXB, STOML3, NECTIN2, PLEKHM1, CFAP299, ZNF536, MAPT, AMHR2, MAPKAP1, CCDC88B, NSF, GOLM2, LHX3, WNT3, ELOVL1, GTF2I, RAB44, SLK, FCHO1

Column: 13024_2024_747_MOESM2_ESM.xlsx-Table_S5-Unnamed_11; 13024_2024_747_MOESM2_ESM.xlsx-Table_S5-Unnamed_12
Genes (61): APOC1, MAPT, ZMYM4, KANSL1, KIF13A, LDLRAD4, GOLM2, CFAP299, STX6, APOE, ARHGAP27, CCDC88B, STOML3, ARL17B, MAPKAP1, PDGFD, NSF, SLCO1B1, PLEKHM1, SP1, GTF2I, TOMM40, OSBPL6, KIAA1549L, VTI1A, NMT1, NECTIN2, LINC02210-CRHR1, FMNL1, MR1, SLCO1A2, HEATR5A, EIF1AD, LHX3, WNT3, ELOVL1, CFL2, FAR2, CRYL1, AMHR2, SLC35F5, GCM1, POC1A, MOBP, FMNL2, PDILT, TNXB, ARHGAP22, RAB44, SP7, FCHO1, LRRC37A2, MAP3K14, NADK2, NIPBL, BCAM, PRR13, DHTKD1, ARHGAP32, ACOT7, ZNF536

Column: 13024_2024_747_MOESM2_ESM.xlsx-Table_S8-Unnamed_4; 13024_2024_747_MOESM2_ESM.xlsx-Table_S8-Unnamed_5
Genes (107): CAP2, PAK1, AP2B1, AMPH, SPTBN2, PRKCB, ATL1, GDA, STK32C, CRIP2, SFXN3, ROGDI, CHL1, ATP6V1B2, CASKIN1, PI4KA, PRKCE, IDH2, SLC30A3, GDAP1, SLC8A2, AVL9, SNX4, HGS, BCAS3, MYO5A, TPRG1L, DPYSL4, TAGLN3, MYH10, PLCB1, PSD3, EHD3, ATP6V1D, MAP2, CTTN, CAMK4, RHOB, FARSA, NECAB2, TWF2, NT5DC3, LINGO1, OXR1, CCK, ANKS1B, KIAA0513, C2CD2L, NRXN3, SCG3, DGKB, AP3B2, KRAS, PCDH1, ANK2, WDR37, ERO1A, EEA1, ATP6V1C1, SLC2A3, ABR, NUMBL, SH3GLB2, SH3GL2, SV2B, SYNGR1, LGALSL, ATP6V1H, NPTXR, PPM1H, CAMK2A, RAPGEF4, ATP6V1G2, SH3GL3, ARL15, PDXP, RAB3D, GRM3, RAB2A, CHGB, ATP2B1, PGAM5, CALB1, SYNGR3, SCAMP5, RPH3A, CRYM, AAK1, SHC3, ROCK2, MAP6, SCG2, GDAP1L1, RAPGEF2, FBXO41, GPRIN1, SV2A, FAM81A, PGM2L1, DNM1, FARSB, TLN2, PPP1R1B, DNM1L, STX12, SLC25A22, STXBP5

Column: 13024_2024_747_MOESM2_ESM.xlsx-Table_S9-Table_S9_Linkage_Disequilibrium_Between_rs367364_and_HLA_Alleles; 13024_2024_747_MOESM2_ESM.xlsx-Table_S10-Table_S10_Associations_of_HLA_class_I_and_class_II_alleles_with_PSP
Genes (5): HLA-A, HLA-DRB1, HLA-C, HLA-B, HLA-DQB1
